Paper: PMC11834389
Gene lists read by software from the paper's tables and supplementary files (Rummagene). Names were converted to human gene symbols, whatever the organism studied; row order is not kept.

Column: 12864_2025_11333_MOESM2_ESM.xlsx-S6-Unnamed_4
Genes (213): KDM3A, CRACDL, ZNF213, PDPK1, RMND5A, RPL3L, FABP1, PRSS22, ZNF396, FLYWCH2, ANKRD39, NME3, ELMOD3, CCNF, ADD2, PGP, MMP25, ZNF205, UQCC4, INO80C, ZNF24, LMAN2L, FAM178B, HS3ST6, CELF4, ABCA3, MAPRE2, KREMEN2, VAMP5, SLC9A4, USP39, VAMP8, IL33R, ZSCAN30, MRPS34, PAIP2B, CAPG, NUDT16L1, UNC50, CORO7, CD8B, DNAH6, GLIS2, IFT140, VAX2, SRL, RNF181, SNRPG, MGRN1, KIAA1328, EME2, PCYOX1, SLX4, IL18R1, DNASE1L2, CLDN9, PRSS27, PPL, CHMP3, FAHD1, IL36R, DNAJA3, MITD1, IL18RAP, RPRD1A, RNF151, AMDHD2, TGFA, TMSB10, SUCLG1, OR2C1, ST3GAL5, CREBBP, TEDC2, ELP2, FER1L5, E4F1, REEP1, HMOX2, UNKL, SYNGR3, VASN, UBN1, CRAMP1, ELOB, TMEM131, ATOH8, GLYR1, TRAP1, PRSS33, IMMT, TELO2, MRPL30, ANKRD23, NDUFB10, BRICD5, CD8A, MSRB1, TBL3, SNRNP27, COX5B, SPMIP9, NTN3, TIGD7, LYG2, CLDN6, MOCOS, CDIP1, ZSCAN10, SEPTIN12, ATP6V1B1, FHOD3, INPP4A, PERCC1, PTX4, NLRC3, C18orf21, DTNA, MRPL35, TSC2, GNPTG, CNNM3, CD207, SLC67A2, RAB26, TBC1D24, ZNF174, CYP26B1, ANKRD53, RPIA, TMEM182, ZNF397, ZNF200, RETSAT, NPW, SRRM2, TRAF7, NAA60, NHERF2, NMRAL1, TSGA10, NTHL1, ZNF638, SLC9A2, MAT2A, DNASE1, C2orf68, NAGK, MAPK8IP3, TPGS2, CCDC154, KRCC1, ZNF598, SMIM22, SEMA4C, SPSB3, DYSF, SEC14L5, ADCY9, BICDL2, MGAT4A, DNAAF8, FIGLA, MLST8, MXD1, C2orf15, TNFRSF12A, EXOC6B, KCMF1, CLCN7, THNSL2, PKMYT1, SMYD1, TIA1, KANSL3, RNF103, TMEM204, PRSS21, IFT38, CASKIN1, CNNM4, ASPRV1, PCBP1, TEX261, FOXI3, RNPS1, HCFC1R1, NOXO1, GNLY, COA5, PKD1, POLR1A, TFAP4, ECI1, VWA3B, C16orf90, PTCD3, AAK1, ANXA4, THOC6, IGFALS, C2orf42, SFTPB, SLC39A6, CNGA3, GALNT1, ACTR1B, JPT2, CLEC4F, TMEM150A, GGCX, ANKS3, EIF2AK3
